Paper: PMC9957382
Source: Rummagene, which extracts columns of genes from supplementary tables. Genes are given as human symbols even where the study used another organism, and not in the table's order.

Column: genes-14-00452.nxml--Gene
Caption: 4.67 × 10−2. The same tendency was observed during all 30 weeks of treatment (**Table 3**)  SNPs associated with either biological or clinical response to ADA treatment in CD patientsIL17AMIFARFGAP2TLR2ICOSLG (B7RP1)CD14TNFaCDKAL1TNFAIP3TNFRSF1AIL1RNTNFRSF1BPTPRCIRGMTLR4IL10ITLN1IFNGTLR9TRAF1PDE3ANLRP3near IL1BMAP3K14
Genes (21): ARFGAP2, CD14, CDKAL1, IFNG, IL10, IL17A, IL1RN, IRGM, ITLN1, MAP3K14, MIF, NLRP3, PDE3A, PTPRC, TLR2, TLR4, TLR9, TNFAIP3, TNFRSF1A, TNFRSF1B, TRAF1
